Paper: PMC8141790
Source: Rummagene, which extracts columns of genes from supplementary tables. Genes are given as human symbols even where the study used another organism, and not in the table's order.

Column: Table12.xlsx-Sheet1-Unnamed_0
Caption: Click here for additional data file
Genes (315): LRPAP1, CD4, CD300LF, BIRC3, SPINT2, IL13, SNCA, FOXA3, ACVRL1, XRN2, NR3C1, GDF15, TNFSF15, CGAS, CHIA, SAA1, IL1B, ADAM17, SP100, PLA2G4A, IL10, BMPR2, F3, IGF1, TNFRSF12A, HS6ST2, HNRNPA1, TNFRSF18, NLRP11, HCK, NKRF, PKNOX1, GFER, IL26, IKBKB, SPP1, PELI2, DAPK1, PDPK1, PTGER1, PLA2G2A, CHUK, CTNNB1, XIAP, MCPH1, ADRA1B, TCIM, CHRNB2, PADI2, EIF2AK2, AMBP, SP1, CD44, EZH2, EGR1, FCER1G, ATXN2, TSC22D1, TRIM38, DEK, CD300C, NOX1, BMX, CCL2, IL1R2, IL11, COL18A1, F2RL1, DGKH, TCF7L2, HS6ST1, ITGAM, MAPK7, MYCBP, IRAK2, P2RY6, SENP7, PIK3CA, ADORA2B, TNFRSF13C, MUC1, PTEN, ITGA3, IL36G, MCM7, TGFBR2, MAP3K8, SMAD6, HSPB2, WRN, DACH1, ADRA1D, ELANE, TNFSF9, S100A9, TNFRSF25, NOD1, ITK, STK40, GSK3B, GNA15, CKS1B, TERT, CCL21, CXCR4, HNF4A, IL1A, RXRA, IL25, CITED2, PLCE1, HSPB6, TNIP3, TRPC1, AFAP1L2, S100A7, ENG, CDK8, MIB2, CNR2, SIRT6, CD74, ELAVL1, ALOX15, ENTPD1, PROK1, DICER1, NAB2, DNAJA3, TPR, LPA, TREM1, CD8A, FAS, HOXB9, MYC, IL4, FCER2, NAALADL2, NKX2-3, BSG, CYSLTR2, CINP, TLR2, NELFE, PRTN3, LILRA2, NFKB1, TNPO2, KSR2, RIPK1, TNFSF12, ERVW-1, PHOX2A, IL18RAP, MVP, LPAR3, UXT, HBB, PIP5K1A, DTNBP1, HIC1, TAP1, OTUD7B, FFAR4, ITSN1, CDK5R1, HMOX1, BUD23, BCL10, TLR4, MZF1, KDM3B, EGFR, KLF6, HTR2A, KRAS, CDCA7L, HSPB8, TANK, GATAD2B, MXD1, NR1I3, DOT1L, SMPD2, IFNG, HSPB3, PRKN, TPSD1, LGALS8, IL17A, ACTN4, P2RY2, RSL1D1, PIK3CD, GPR32, ERG, ADRM1, LPAR1, CTSG, MAML1, IL36A, NR1I2, KAT5, PELI1, KCNMA1, MARCHF3, VIM, DMTF1, HRAS, PIK3R1, TMEM9B, HSD11B1, MAP3K11, SRY, NR1H4, FPR2, MTBP, CD28, NCOA6, IGBP1, PTGER2, MYOC, C9orf72, MUC2, MMP1, IKBKG, PELP1, CCNT1, BGN, VDR, SRC, L3MBTL2, CXCL12, TUT1, CSF2, C1QBP, IL36R, STK17A, RCAN1, B4GALT6, IL36B, MAP3K3, CCL5, BMP7, MXD4, IL33R, IL1R1, SENP5, IL17F, IL6, MAPKAPK2, TNFAIP3, FABP5, NFIX, IL1RAP, TICAM1, ALB, CTLA4, IL22RA1, COL17A1, IRF1, RELA, EGLN2, VCP, MEFV, HSP90AB1, BLOC1S5, GPI, GNA14, GDF2, TLR5, IDO1, GRK5, ITGB1, NLRP12, SENP6, PYCARD, FAT1, GRK6, LTB4R, SCD, CD24, PDCD1, L1CAM, PTGER4, IRF3, MBD2, MAP3K10, FOSL2, FLII, GNA13, FDPS, BARD1, LPAR2, TNF, ANXA1, KLF11, GALNT6, GSE1, TP53, HSP90AA1, CC2D1A, SUZ12, DUOX1, LTB4R2, PARK7, IL18, ITGAX, ELF5, MMP8, TIRAP, ILF3, PTBP1, TNFRSF10B

Column: Table13.xlsx-Sheet1-Unnamed_0
Caption: Click here for additional data file
Genes (225): PLAUR, PPP2R2A, BLTP3A, TP53, ITGB6, FOLR1, NR1I2, EIF2AK2, HGF, SRC, PELP1, SENP1, FOXN3, ELAVL1, TNC, TIMP2, DDR2, LCOR, RELA, PHLPP1, SCUBE3, CCNE1, TIAL1, JMJD6, L1CAM, GRK2, CIP2A, CD81, NR3C1, BLOC1S5, SOX4, F10, ARNT, PDCD1, ERG, CHRNB2, CCL5, CCNA1, SP1, RABL6, DTNBP1, FAT1, PDCD4, CASP8, SRY, FHIT, PRNP, OCLN, HIC1, AR, KLF11, ESR1, LTB4R2, ESRRA, KCNMA1, NCOA6, PTBP1, NUP153, ELANE, NAB2, TFAP2A, NFIB, PPARGC1A, ENG, RPSA, ERBB2, HIF1AN, EPAS1, EGFR, NEUROG1, FOSL1, VIM, GFER, PROCR, PKNOX1, HDAC10, P2RX7, RXRA, CC2D1A, TIA1, HSP90AA1, EED, ADRM1, ITGA3, PELI1, TWIST1, CDCA7L, COL18A1, PTGS1, TPM3, IL6, CCL2, NKRF, DEF6, SIPA1L1, IDO1, NR1I3, CABIN1, FBLN2, PRKCB, PROC, CELF2, GSK3B, GSE1, ING1, ITGB1, JUNB, AREG, FGF16, MCAM, SPDEF, ENTPD5, STAT3, TGFBR2, SOD3, CD44, BRD4, GATA2, PRKN, SP100, RCHY1, L3MBTL2, SUZ12, ERVW-1, IGBP1, CHD4, ZNF687, SKI, VEGFA, BSG, THY1, EHF, AMBP, SPP1, SMPD2, SP3, RARA, JUND, CHRNA3, IL18, SLC2A1, IRAK2, BRCC3, S100A6, DICER1, BTBD7, ATG5, CRIPTO, GRK6, PIP5K1A, MMP1, TRIM41, PPP2R5B, PTPN9, BRD2, CDK5R1, HRAS, FCER2, CD4, MET, RASSF1, MZF1, CTSB, NR1H4, NEDD9, MBD2, TRPV2, GDF15, TAC4, ALOX15, ZMYND10, CTSG, HSP90AB1, TARDBP, IRF2, TLR2, PAF1, CTLA4, HIF3A, JUN, CTNNB1, PHLPP2, ITSN1, S100A14, VWA8, HTATIP2, XRCC6, FOXA3, HCK, GIT1, TCF4, POSTN, HIF1A, CD36, AXL, NSD3, APEX1, IL15, ABRAXAS2, PHOX2A, SNCA, IQGAP1, ZNF24, SMAD6, RUNX2, MIIP, ETV1, DMTF1, BHLHE41, CD8A, MAPT, CTSD, MTA1, BARD1, LGALS3, CAPNS1, SELPLG, TLE1, IGF1, CFTR, SULF2, TUT1, B4GALT6, GRK5, RSL1D1
